Paper: PMC10334564
Gene lists read by software from the paper's tables and supplementary files (Rummagene). Names were converted to human gene symbols, whatever the organism studied; row order is not kept.

Column: 40478_2023_1592_MOESM1_ESM.pdf-9-Unnamed_8
Caption: peptide conjugates (Peptide Specialty Laboratories GmbH, Germany) were mixed with 5 nmol CpG ODN **1**  Additional file 1: Figure S1. TDP-43 epitopes and preimmune control serum. A: Overview of peptide antigens conjugated with ovalbumin through the N-terminal cysteine residue. Note that OVA conjugates of peptides 7, 8, 10, and 11 showed some aggregation in vitro. Peptides in bold were highly immunogenic in C57BL/6J wild-type mice and were thus used for the treatment study in rNLS8 mice. Novel monoclonal antibodies were raised in C57BL/6J mice, except of 26A2 and 26F12, which were generated from immunized Balb/c mice. B: Preimmune serum contains no detectable antibodies against human recombinant TDP-43 or pTDP-43 peptide as determined by ELISA. Background-corrected mean optical density at 450 nm was measured in duplicates per animal. All sera were diluted 1:100. Figure S2. Combined TDP-43 peptides are equally immunogenic and safe in three inbred mouse strains. Antibody response plateaus already after two immunizations. A: Timeline of immunization with pooled TDP-43 peptides, blood sampling, and body weight measurement of C57BL/6J, C3H/HeOuJ, and CD-1 mice. For each strain, six animals per treatment group were used. B: A dilution series of pooled sera was analyzed by ELISA against recombinant full-length TDP-43 or pTDP-43 peptide. Background-corrected mean OD450 was measured in duplicates. Triangular shapes indicate CD-1, circles represent C57BL/6J, and squares depict C3H/HeOuJ animals. Open shapes correspond to first blood sampling, while b2 is illustrated by filled shapes. C: Kaplan–Meier plot indicating survival probability of mice from different strains. No antigen combination caused statistically significant lethality in any of the strains investigated. D: Development of body weight over 14-week study period. Mean values are plotted group-wise. Only age, but not treatment or the interaction between treatment and age, had a statistically significant effect on the body weight as revealed by a two-way repeated measures ANOVA. C57BL/6J: p = 1.74*10–24; C3H/HeOuJ: p = 2.56*10–33; CD-1: p = 1.37*10–29. E: Dilution series of pooled rNLS8 sera from different time points were analyzed by ELISA against recombinant full-length TDP-43 or pTDP-43 peptide. Background-corrected mean OD450 was measured in duplicates. Note that the antibody response plateaued after two immunizations. Age of animals is annotated for each timepoint. Figure S3. Additional immunofluorescence stainings of pooled antisera confirm specificity towards nuclear and mislocalized TDP-43. Double immunofluorescence stainings of pooled antisera and with either phosphorylated TDP-43 or pan-TDP-43 were performed on frontal cortex sections of an FTLD case and a healthy control. A: Antisera from TDP1 + 3# and TDP10 + 12 animals reliably stained nuclear TDP-43 but no cytoplasmic inclusions in a control case negative for pTDP-43. B: Double immunofluorescence with a commercial TDP-43 antibody valid [...]
Genes (7): CD300LF, MPEG1, ZPLD1, POMC, PYCARD, CTSS, PRL

Column: 40478_2023_1592_MOESM1_ESM.pdf-9-Unnamed_17
Genes (11): IL15, CXCL10, TNF, IL5, IL9, IL6, CCL2, CXCL2, IL27, CCL3, CXCL14

Column: 40478_2023_1592_MOESM1_ESM.pdf-10-Unnamed_3
Genes (8): CD74, LGALS3, LILRB4, B2M, FTH1, RAB7B, LYZ, CD63

Column: 40478_2023_1592_MOESM1_ESM.pdf-10-Unnamed_9
Genes (9): C3AR1, CD48, MSR1, C1QC, CD84, TYROBP, CAPG, TLR7, GPR65

Column: 40478_2023_Article_1592.pdf-21-KRT1
Genes (23): RD3, NR5A2, OTX2, CD300E, CSF3, LRRC71, LHX1, CCL8, LGR6, GPNMB, PKD2L1, LTF, GABRE, CCL20, MMP9, DNASE2B, NMRK2, STC1, PCK1, RIPK4, LCN2, PBK, MMP8

Column: 40478_2023_Article_1592.pdf-22-Unnamed_5
Genes (12): ADM2, CCL5, ISG15, CST7, KRT75, MX1, ITGAX, CABP5, CXCL10, CLEC7A, CCL4, USP18
